Gene lists read by software from the paper's tables and supplementary files (Rummagene). Names were converted to human gene symbols, whatever the organism studied; row order is not kept.

Genes (12): CASP10, CASP14, CASP8, CASP4, CASP7, CASP3, CASP12, CASP5, CASP9, CASP6, CASP1, CASP2
Column: ol-18-05-4535.nxml--CASP; ol-18-05-4535.nxml--CASPs
Caption: expression status (Table III), treatment strategy (Table IV), sex (Table V) and differentiation degree (**Table VI**)  Association of CASP gene expression with OS in patients with gastric cancer based on differentiation degreeCASP1CASP2CASP3CASP4CASP5CASP6CASP7CASP8CASP9CASP10CASP12CASP14

Paper: PMC6781674
